Paper: PMC9606660
Gene lists read by software from the paper's tables and supplementary files (Rummagene). Names were converted to human gene symbols, whatever the organism studied; row order is not kept.

Column: fncel-16-949412.nxml--Unnamed_0
Caption: for 30 s and 95°C for 30 s. The primer sequences are presented in **Table 4**  Primers sequence informationOCLNTJP1SLC2A1ABCB1AHIF1AMMP2GAPDH
Genes (6): GAPDH, HIF1A, MMP2, OCLN, SLC2A1, TJP1
